Paper: PMC7895826
Source: Rummagene, which extracts columns of genes from supplementary tables. Genes are given as human symbols even where the study used another organism, and not in the table's order.

Column: 41467_2021_21450_MOESM11_ESM.xlsx-Figure_7-Annotation_1
Genes (19): CLEC4M TLR3 MSR1 FIBCD1 FTL PGLYRP1 TLR6 FBL LGALS8 FBXO2 SCARB1 CLEC4G CLEC17A SCARA5 SCARF1 TLR1 TLR4 CLEC4E FGB

Column: 41467_2021_21450_MOESM11_ESM.xlsx-Figure_7-Annotation_3
Genes (14): CCL16 CLEC4F CLEC2L TLR4 CLEC11A FBXO2 CLEC2B SCARA5 SCARB1 TLR7 TLR3 FIBCD1 SCARF1 PGLYRP1
